Paper: PMC7189690
Gene lists read by software from the paper's tables and supplementary files (Rummagene). Names were converted to human gene symbols, whatever the organism studied; row order is not kept.

Column: 13073_2020_Article_738.nxml--Gene
Caption: genes highly expressed in the top quartile of the developing E9.5 mouse heart (HHE) [**3**]  Damaging mosaics in CHD-relevant genesExtracardiac abnormalitiesFBN1TET3SETD2UBR5RFX3ITSN1QSER1PKD1GLYR1FZD5NOVA2ISL1KCTD10HNRNPABQKIFHOD3HK2PRKD3RNF20SUCLA2LZTR1KCTD20Figure 4SMAD9PIK3C2G
Genes (24): FBN1, FHOD3, FZD5, GLYR1, HK2, HNRNPAB, ISL1, ITSN1, KCTD10, KCTD20, LZTR1, NOVA2, PIK3C2G, PKD1, PRKD3, QKI, QSER1, RFX3, RNF20, SETD2, SMAD9, SUCLA2, TET3, UBR5

Column: 13073_2020_738_MOESM1_ESM.xlsx-Table_S3_All_EM-mosaic_Mosaics-gene
Caption: and 77 were from saliva. Genomic DNA from 70 surgically discarded cardiovascular tissue samples (2-**1**)  Contains Supplemental Tables S1-S16
Genes (294): ABCA10, ADAMTS1, ADAMTS16, ADGRE1, ADGRL3, AKR1C3, ALG9, ALK, AMBP, ANGPTL7, ANKRD11, ANO10, AOPEP, APBA2, APOC1, ARHGAP32, ARSA, ARSD, ASAP1, ATF7, ATM, ATP13A4, BCHE, BNC2, BOC, BRAT1, BRINP1, BTN2A2, C9orf78, CAMK2G, CCNC, CDH10, CDH18, CDK5, CENPO, CEP192, CFAP61, CHIC1, CHST10, CIDEA, CLCA2, CLCA4, CLPX, CNGB3, CNKSR3, COA6, COL4A3, COPG2, CPEB2, CPS1, CRACR2A, CREB5, CTCFL, DAW1, DCAF8L2, DCUN1D2, DCUN1D3, DDX17, DIP2C, DLC1, DNAAF1, DNAH8, DNAH9, DNAI3, DNAJC13, DRAM1, DSPP, DTNA, DXO, DYRK1A, EMG1, EMP2, EP400, EPPK1, ERCC8, ERICH6B, EVC2, EVI5, F5, FAM151B, FAM171B, FAM217B, FAM219A, FAM227A, FASLG, FAT1, FBN1, FCN3, FHOD3, FIG4, FIRRM, FLG, FNBP4, FRMD5, FSTL5, FZD5, G6PD, GABRG1, GCNA, GDA, GFOD1, GLYR1, GNE, GPSM2, GRID2, GRIP2, GRSF1, GTF2E1, GUCD1, GUCY2C, GXYLT1, HECTD1, HK2, HNF4A, HNRNPC, IGFN1, IKZF1, IKZF3, ISL1, ITGB6, ITPR3, ITSN1, JAKMIP3, KANK1, KCNAB1, KCNH5, KCNN1, KCTD10, KCTD20, KIF21A, KIF3B, KNL1, KRT24, KRTAP4-3, KRTAP9-9, LAMA3, LBR, LCE3B, LCLAT1, LDLRAP1, LINS1, LOXHD1, LRFN5, LRP1B, LRRTM1, LYPLA2, LZTR1, MAGEC1, MAP9, MAPK8IP1, MAST1, MAST4, MED20, MICAL2, MKI67, MLN, MMP13, MOB1A, MTRR, MYBPC2, MYCBP2, MYO7B, NCOA7, NCOR2, NEXN, NOP58, NOVA2, NRK, NSUN4, NUCLEOLIN, NUP155, NUP205, OASL, OR10A4, OR10G8, OR1J2, OR2AT4, OR4C3, OR5M10, OR5T3, PABPC1, PADI3, PAK3, PALLD, PAPPA2, PCNT, PCSK5, PDE4DIP, PDK3, PDS5A, PER1, PES1, PHEX, PHF20L1, PHRF1, PHTF1, PKD1, PKD1L2, PLEKHG5, PM20D1, POLR2A, PRB1, PRKD3, PRR5L, PRRC2C, PSG5, PSMD1, PTCHD3, PTK7, PTPN14, PTPRZ1, QSER1, RAB2A, RASGRF1, RBBP8NL, RBM45, REXO1, RNF157, RNF20, RP1, RP2, RPH3AL, RPTN, RSPO3, RXFP2, SBNO1, SCAP, SCIMP, SCN1B, SERPINB10, SETD2, SGO2, SGSM1, SIGLEC7, SIPA1L1, SLC1A2, SLC26A4, SLC71A1, SLCO1A2, SMAD9, SNX30, SP100, SPAG5, SPTY2D1, SRSF11, SUCLA2, SYDE1, SYNGR1, SYT15, TACC2, TACC3, TARBP1, TBC1D15, TCF20, TLR3, TMEM109, TMEM131, TMEM232, TMEM247, TMEM39B, TMEM86B, TMEM87B, TMF1, TNMD, TOR1A, TPTE, TSKS, TSPAN14, TTLL7, UBAP2L, UBR4, UBR5, UGT2B11, ULK2, UNC5D, USP44, USP9X, VARS1, VPS26C, WASHC5, WBP2NL, WHAMM, WRN, WSCD1, XKRX, YIPF7, ZNF16, ZNF221, ZNF461, ZNF568, ZNF746, ZNF814, ZNF860, ZNFX1

Column: 13073_2020_738_MOESM1_ESM.xlsx-Table_S4_All_MH_Mosaics-gene
Caption: and 77 were from saliva. Genomic DNA from 70 surgically discarded cardiovascular tissue samples (2-**1**)  Contains Supplemental Tables S1-S16
Genes (115): ADGRE1, AFF2, ALG12, ALG9, BRPF1, C4orf33, C9orf78, CASP9, CBR1, CCNC, CDH10, CDH18, CEP192, CERKL, CHIC1, CHST10, CIDEA, CNGB3, COLEC11, COX10, CPS1, CREB5, CUBN, DCUN1D2, DEPDC1, DESI2, DHX15, DLC1, DNAH3, DRAM1, DVL1, ECE2, ELMO1, ERBB4, F5, FAM217B, FAM219A, FAM227A, FSTL5, FZD5, GABRA6, GABRG1, GFM1, GRIK4, HERC6, HNRNPAB, HNRNPC, HSPA4, IKZF3, IQCB1, IRAK1BP1, ISL1, ITGB6, ITSN1, KANK1, KCNH4, KCNN1, KCTD10, KIF3B, LAMA3, LCLAT1, LILRA4, LRFN5, LSG1, LTF, LZTR1, MAP2K3, MTHFD1L, MTRR, MXD1, MYCBP2, NARS1, NOVA2, NR4A2, NRK, NTRK3, NUP155, NUP205, ORC5, PHRF1, PKD1L2, PPFIA2, PRKDC, PRLR, QKI, RBM23, RBM45, RIMKLB, RNF157, RNF20, RXFP2, SETD2, SGSM1, SIGLEC7, SMAD9, SNUPN, SORBS1, SPTY2D1, SYVN1, TAF1L, TBC1D15, TET3, TMEM39B, TMEM45A, TOR1A, TTN, UBAP2L, UBR4, UNC5D, UTS2B, WSCD1, YY1, ZAP70, ZNF532, ZNF653

Column: 13073_2020_738_MOESM1_ESM.xlsx-Table_S5_Blood_MiSeq_Results-Gene_Symbol
Caption: and 77 were from saliva. Genomic DNA from 70 surgically discarded cardiovascular tissue samples (2-**1**)  Contains Supplemental Tables S1-S16
Genes (142): AFF2, ALG12, APOC1, ARHGAP32, BRINP1, BRPF1, C4orf33, CASP9, CBR1, CCNC, CDK5, CERKL, CFAP61, CHIC1, CIDEA, COLEC11, COPG2, CREB5, DCUN1D3, DDX17, DHX15, DNAAF1, DNAH3, DRAM1, DTNA, DVL1, ECE2, ELMO1, EP400, ERBB4, ERCC8, FAM217B, FAT1, FBN1, FIG4, FRMD5, GABRA6, GDA, GFM1, GLYR1, GRID2, GRIK4, GUCD1, HECTD1, HERC6, HK2, HNRNPAB, HSPA4, IKZF1, IQCB1, IRAK1BP1, ISL1, ITSN1, KCNH4, KCNN1, KCTD10, KCTD20, KIF21A, KRTAP4-3, LAMA3, LCE3B, LDLRAP1, LINS1, LOXHD1, LRFN5, LRP1B, LTF, LZTR1, MAP2K3, MAPK8IP1, MAST4, MED20, MOB1A, MTHFD1L, MXD1, MYCBP2, MYO7B, NARS1, NOP58, NOVA2, NR4A2, NUP155, OR5T3, ORC5, PAK3, PCSK5, PDE4DIP, PHF20L1, PHTF1, PKD1, PM20D1, POLR2A, PRKD3, PRKDC, PTPRZ1, QKI, QSER1, RBM23, RBM45, REXO1, RIMKLB, RPH3AL, RSPO3, SCAP, SETD2, SGO2, SGSM1, SIGLEC7, SLC1A2, SMAD9, SNUPN, SNX30, SORBS1, SP100, SPTY2D1, SUCLA2, SYDE1, SYNGR1, SYVN1, TACC2, TACC3, TAF1L, TET3, TMEM131, TMEM232, TMEM247, TMEM45A, TMEM87B, TOR1A, TPTE, UBR5, UNC5D, USP44, USP9X, UTS2B, WASHC5, WSCD1, ZAP70, ZNF16, ZNF532, ZNF653, ZNFX1

Column: 13073_2020_738_MOESM1_ESM.xlsx-Table_S7_CHD_Tissue_MiSeq-Gene
Caption: and 77 were from saliva. Genomic DNA from 70 surgically discarded cardiovascular tissue samples (2-**1**)  Contains Supplemental Tables S1-S16
Genes (25): AHNAK, ANK2, CCNC, CTCFL, DPP3, GABRA6, MYH14, NRG3, NUDT21, PCDH10, PER3, PIK3C2G, QRICH2, RFX3, RRS1, STRN, TCHH, TET3, TMEM45A, TOR1A, TROAP, WDR90, ZNF16, ZNF195, ZNF493

Column: 13073_2020_738_MOESM1_ESM.xlsx-Table_S9_Protein_altering_vars-Gene
Caption: and 77 were from saliva. Genomic DNA from 70 surgically discarded cardiovascular tissue samples (2-**1**)  Contains Supplemental Tables S1-S16
Genes (326): ABCA10, ADAMTS1, ADAMTS16, ADGRE1, ADGRL3, AFF2, AKR1C3, ALG12, ALG9, ALK, AMBP, ANGPTL7, ANK2, ANKRD11, ANO10, AOPEP, APBA2, APOC1, ARHGAP32, ARSA, ARSD, ASAP1, ATF7, ATM, ATP13A4, BCHE, BNC2, BOC, BRAT1, BRINP1, BTN2A2, C9orf78, CAMK2G, CCNC, CDH10, CDH18, CDK5, CENPO, CEP192, CHIC1, CHST10, CIDEA, CLCA2, CLCA4, CLPX, CNGB3, CNKSR3, COA6, COL4A3, COX10, CPEB2, CPS1, CRACR2A, CREB5, CTCFL, CUBN, DAW1, DCAF8L2, DCUN1D2, DCUN1D3, DDX17, DEPDC1, DESI2, DHX15, DIP2C, DLC1, DNAH3, DNAH8, DNAH9, DNAI3, DNAJC13, DRAM1, DSPP, DTNA, DVL1, DXO, DYRK1A, EMG1, EMP2, EP400, EPPK1, ERBB4, ERCC8, ERICH6B, EVC2, EVI5, F5, FAM151B, FAM171B, FAM217B, FAM219A, FAM227A, FASLG, FAT1, FBN1, FCN3, FHOD3, FIG4, FIRRM, FLG, FNBP4, FRMD5, FSTL5, FZD5, G6PD, GABRA6, GABRG1, GCNA, GDA, GFOD1, GLYR1, GNE, GPSM2, GRID2, GRIK4, GRIP2, GRSF1, GTF2E1, GUCD1, GUCY2C, GXYLT1, HECTD1, HK2, HNF4A, HNRNPAB, HNRNPC, IGFN1, IKZF1, IKZF3, IRAK1BP1, ISL1, ITGB6, ITPR3, ITSN1, JAKMIP3, KANK1, KCNAB1, KCNH4, KCNH5, KCNN1, KCTD10, KCTD20, KIF21A, KIF3B, KNL1, KRT24, KRTAP9-9, LAMA3, LBR, LCE3B, LCLAT1, LDLRAP1, LILRA4, LINS1, LOXHD1, LRFN5, LRP1B, LRRTM1, LSG1, LYPLA2, LZTR1, MAGEC1, MAP9, MAPK8IP1, MAST1, MAST4, MED20, MICAL2, MKI67, MLN, MMP13, MOB1A, MTRR, MXD1, MYBPC2, MYCBP2, MYH14, MYO7B, NCOA7, NCOR2, NEXN, NOP58, NOVA2, NRG3, NRK, NSUN4, NTRK3, NUCLEOLIN, NUDT21, NUP155, NUP205, OASL, OR10A4, OR10G8, OR1J2, OR2AT4, OR4C3, OR5M10, OR5T3, ORC5, PABPC1, PADI3, PAK3, PALLD, PAPPA2, PCDH10, PCNT, PCSK5, PDE4DIP, PDK3, PDS5A, PER1, PES1, PHEX, PHF20L1, PHRF1, PHTF1, PIK3C2G, PKD1, PKD1L2, PLEKHG5, PM20D1, PPFIA2, PRB1, PRKD3, PRLR, PRR5L, PRRC2C, PSG5, PSMD1, PTCHD3, PTK7, PTPN14, PTPRZ1, QKI, QSER1, RAB2A, RASGRF1, RBBP8NL, RBM45, REXO1, RFX3, RIMKLB, RNF157, RNF20, RP1, RP2, RPH3AL, RPTN, RRS1, RSPO3, RXFP2, SBNO1, SCAP, SCIMP, SCN1B, SERPINB10, SETD2, SGO2, SGSM1, SIGLEC7, SIPA1L1, SLC1A2, SLC26A4, SLC71A1, SLCO1A2, SMAD9, SNX30, SORBS1, SPAG5, SPTY2D1, SRSF11, SUCLA2, SYDE1, SYNGR1, SYT15, SYVN1, TACC2, TACC3, TAF1L, TARBP1, TBC1D15, TCF20, TET3, TLR3, TMEM109, TMEM131, TMEM232, TMEM39B, TMEM45A, TMEM86B, TMF1, TNMD, TOR1A, TSKS, TSPAN14, TTLL7, TTN, UBAP2L, UBR4, UBR5, UGT2B11, ULK2, UNC5D, USP44, USP9X, UTS2B, VARS1, VPS26C, WASHC5, WBP2NL, WHAMM, WRN, WSCD1, XKRX, YIPF7, YY1, ZNF16, ZNF221, ZNF461, ZNF568, ZNF653, ZNF746, ZNF814, ZNF860, ZNFX1

Column: 13073_2020_738_MOESM1_ESM.xlsx-Table_S10_Damaging_CHD_mosaics-Gene
Caption: and 77 were from saliva. Genomic DNA from 70 surgically discarded cardiovascular tissue samples (2-**1**)  Contains Supplemental Tables S1-S16
Genes (21): FBN1, FHOD3, FIG4, FZD5, GLYR1, HK2, HNRNPAB, ISL1, ITSN1, KCTD10, KCTD20, LZTR1, NOVA2, PKD1, QKI, QSER1, RNF20, SETD2, SMAD9, SUCLA2, TET3

Column: 13073_2020_738_MOESM1_ESM.xlsx-Table_S13_Multi-hit_mosaic-Gene
Caption: and 77 were from saliva. Genomic DNA from 70 surgically discarded cardiovascular tissue samples (2-**1**)  Contains Supplemental Tables S1-S16
Genes (6): FAT1, LAMA3, PRB1, RNF20, SYT15, WRN

Column: 13073_2020_738_MOESM1_ESM.xlsx-Table_S14_Multi-hit_germ-Gene
Caption: and 77 were from saliva. Genomic DNA from 70 surgically discarded cardiovascular tissue samples (2-**1**)  Contains Supplemental Tables S1-S16
Genes (8): ADAMTS16, DIP2C, DTNA, FBN1, LZTR1, MYO7B, PES1, WASHC5
